Paper: PMC6307949
Gene lists read by software from the paper's tables and supplementary files (Rummagene). Names were converted to human gene symbols, whatever the organism studied; row order is not kept.

Column: jci-129-122819-s120.xlsx-SupplementaryTable9-Unnamed_1; jci-129-122819-s120.xlsx-SupplementaryTable9-UW_Cohort_n_41_AR-V7_IHC_automated_digital_scoring_vs_gene_expression_log2_CPM; jci-129-122819-s120.xlsx-SupplementaryTable9-ICR_Cohort_n_21_AR-V7_IHC_H-score_vs_gene_expression_FKPM; jci-129-122819-s120.xlsx-SupplementaryTable9-SU2C_PCF_Cohort_n_122_AR-V7_RNA_FKPM_vs_gene_expression_FKPM
Caption: Supplemental Table 9
Genes (58): PITPNA, ZNF285, CYP4F8, SNX1, ANKRD30B, USP54, RAB40B, PPP3CA, AKAP12, ZNF174, STEAP2, MALT1, ZNF525, VMA22, ZFX, GSPT1, DOP1B, ATF7, CAPN7, CBR4, CTPS2, LRRC41, SPATS2, TMBIM6, RAB5B, HOXB13, ZNF682, ZNF813, AR, PPP2R3A, UBE2E3, ZNF43, HOMER2, SMPDL3A, CS, GRIN3A, SRC, BAZ2A, TMSB4Y, ZNF528, ELL2, PTER, ZNF85, ZNF726, CDYL2, NUDT4, STEAP1, IFT57, ZNF680, GALNT7, ZNF761, ZNF583, ZNF138, CROT, C4orf36, FASN, DCAF6, WWC1
